Gene lists read by software from the paper's tables and supplementary files (Rummagene). Names were converted to human gene symbols, whatever the organism studied; row order is not kept.

Genes (12): ABCG1, NR1H3, SCARB1, ABCA1, RPL5, NR1H2, GAPDH, HPRT1, SREBF1, FASN, B2M, GUSB
Column: 41598_2024_54108_MOESM1_ESM.pdf-0-gene

Paper: PMC10861454
